Paper: PMC9382605
Gene lists read by software from the paper's tables and supplementary files (Rummagene). Names were converted to human gene symbols, whatever the organism studied; row order is not kept.

Column: 41467_2022_32547_MOESM4_ESM.xlsx-Fig_S1j-Unnamed_1
Genes (6): IL10, IL17A, IL2, IL4, IL6, TNF

Column: 41467_2022_32547_MOESM1_ESM.docx-5-Gene
Caption: N and S proteins to identify the regions that are enriched for T cell epitopes3**1**  Supplementary Information
Genes (9): CCL17, CCL2, CCL5, CXCL10, CXCL9, IL4, IL5, IL6, TNF
